Paper: PMC7294624
Source: Rummagene, which extracts columns of genes from supplementary tables. Genes are given as human symbols even where the study used another organism, and not in the table's order.

Column: 12935_2020_1317_MOESM2_ESM.xlsx-Sheet1-Gene_name
Caption: were downloaded from Cistrome database. We investigated differentially expressed TFs with Log FC ≥ **2**  Additional file 2: Table S2. Differentially expressed immune genes between endometrial cancer and normal tissues
Genes (393): A2M, ACVRL1, ADCYAP1R1, ADM, ADM2, ADRB2, ADRM1, AGTR1, AHNAK, AKT3, AMH, ANGPT1, ANGPTL1, ANGPTL2, ANGPTL4, ANGPTL7, ANXA6, APOBEC3A, APOBEC3C, APOD, AR, ARRB1, ARTN, AVPR1A, AVPR1B, AVPR2, BACH2, BDNF, BID, BIRC5, BLNK, BMP8A, C8G, CALCA, CALCB, CALCRL, CALR, CAMP, CASP3, CBLC, CCL14, CCL18, CCL19, CCL20, CCL21, CCL22, CCL23, CCL24, CCL25, CCL26, CCL28, CCN1, CCN2, CCR8, CD1A, CD22, CD70, CD72, CD79B, CDH1, CETP, CGA, CHGA, CHIT1, CLDN4, CMKLR1, COLEC12, CORT, CR2, CRABP1, CRHR1, CRIM1, CSPG5, CSRP1, CST4, CTF1, CTLA4, CTSB, CTSE, CTSG, CX3CR1, CXCL1, CXCL10, CXCL11, CXCL12, CXCL13, CXCL14, CXCL17, CXCL3, CXCL5, CXCL9, CYSLTR1, CYSLTR2, DEFB1, DEFB124, DES, DKK1, DLL4, DUOX2, EDN2, EDN3, EDNRA, EDNRB, ENG, EPO, EPOR, EREG, ESM1, ESRRA, ESRRG, F2RL1, FABP5, FAM3D, FCGR3A, FGF13, FGF14, FGF18, FGF19, FGF2, FGF3, FGF4, FGF7, FGF8, FGFR3, FGFR4, FLT3LG, FLT4, FOS, FYN, GAL, GALP, GALR2, GBP2, GDF10, GDF11, GDF15, GDF5, GHR, GPI, GPR17, GREM2, GRN, GRP, GZMB, HBEGF, HDGF, HGF, HLA-A, HLA-DMB, HLA-DOA, HNF4G, HRAS, HSPA1L, HSPA6, HTR3A, HTR3E, ICAM2, ICOS, IDO1, IFI30, IFNG, IKBKE, IL10, IL11, IL11RA, IL13RA2, IL17C, IL17D, IL17RD, IL18, IL19, IL1A, IL1R2, IL1RN, IL20RB, IL21R, IL23A, IL2RA, IL2RG, IL32, IL33, IL34, IL3RA, IL6, IL6R, IL6ST, ILK, INHBE, INSR, IRF7, ISG15, ISG20, JAK2, JUN, KCNH2, KDR, KL, LCN15, LCN2, LCN6, LEFTY1, LEFTY2, LEPR, LGMN, LGR5, LHB, LIF, LIFR, LRP1, LTA, LTB, LTBP2, LTBP4, MASP1, MASP2, MC4R, MDK, MET, MIA, MICB, MIF, MMP12, MMP9, MUC5AC, NDP, NEDD4, NFATC1, NFATC2, NFATC4, NFKBIE, NGF, NGFR, NMB, NOD2, NPR1, NPR3, NR0B2, NR1D1, NR1D2, NR2F1, NR2F2, NR2F6, NR3C1, NR3C2, NR4A1, NR4A2, NR4A3, NRG2, NRP1, NRP2, NRTN, OASL, OGN, OPRK1, ORM1, ORM2, OSGIN1, PCSK1, PDCD1, PDF, PDGFC, PDGFD, PDGFRA, PDGFRB, PDGFRL, PDIA2, PDIA3, PDK1, PENK, PF4V1, PGR, PI15, PI3, PIK3R2, PIK3R3, PLA2G2A, PLAU, PLAUR, PMCH, PPP4C, PRDX2, PRKCA, PRKCB, PRLH, PRLR, PROC, PROCR, PSMC4, PSMD14, PSME2, PTGDS, PTGER2, PTGER3, PTGER4, PTGFR, PTH1R, PTN, PTPN6, PYY, RABEP2, RAC3, RAET1L, RBP5, RBP7, RETN, RFXANK, RNASE2, RNASEL, ROBO2, ROBO3, RORA, S100A11, S100A14, S100A2, S100A3, S100A7, S100A8, S100A9, S100P, S1PR1, SAA1, SBDS, SCTR, SDC1, SEMA3G, SEMA4A, SEMA4B, SEMA6D, SFTPA2, SHC2, SLC11A1, SLC22A17, SLIT2, SLPI, SLURP1, SPINK5, SPP1, SST, SSTR1, STAT1, STC2, SYTL1, TACR1, TAP1, TEC, TEK, TFR2, TFRC, TGFA, TGFB2, TGFB3, TGFBR2, TGFBR3, THBS1, THRA, THRB, TIE1, TLR1, TLR4, TMSB10, TMSB15A, TNF, TNFRSF12A, TNFRSF13C, TNFRSF18, TNFRSF21, TNFRSF25, TNFRSF4, TNFRSF8, TNFRSF9, TNFSF11, TNFSF12, TOR2A, TPM2, TUBB3, TYMP, UCN2, ULBP1, ULBP2, ULBP3, UNC93B1, VAV1, VAV3, VCAM1, VDR, VEGFC, VGF, VIPR1, VIPR2, VTN, WFDC2, ZAP70, ZYX

Column: 12935_2020_1317_MOESM1_ESM.xlsx-Sheet1-Gene_Name
Caption: patients diagnosed with endometrial cancer from Fudan University Shanghai Cancer Center (FUSCC) between January 20**1**  Additional file 1: Table S1. Primer sequences of 14-genes mRNA for reverse transcriptional PCR
Genes (14): CBLC, CRHR1, ESRRA, FGF8, GAPDH, HTR3E, LTA, NR2F1, PDGFRA, PDIA3, PSMC4, SBDS, TNF, TNFRSF18

Column: 12935_2020_Article_1317.nxml--Name
Caption: hub genes (HTR3E, CBLC, TNF, PSMC4, TRAV30, PDIA3, FGF8, PDGFRA, ESRRA, SBDS, CRHR1, LTA, NR**2**)  Prognostic risk model for endometrial cancerHTR3ECBLCTNFPSMC4TRAV30PDIA3FGF8PDGFRAESRRASBDSCRHR1LTANR2F1TNFRSF18VIPR2LGR5IL13RA2PTNBACH2GHRADCYAP1R1ORM1
Genes (21): ADCYAP1R1, BACH2, CBLC, CRHR1, ESRRA, FGF8, GHR, HTR3E, IL13RA2, LGR5, LTA, NR2F1, ORM1, PDGFRA, PDIA3, PSMC4, PTN, SBDS, TNF, TNFRSF18, VIPR2
